Paper: PMC11100279
Source: Rummagene, which extracts columns of genes from supplementary tables. Genes are given as human symbols even where the study used another organism, and not in the table's order.

Column: 12917_2024_Article_4018.nxml-Table_1-Gene
Genes (6): IL4, GPX1, GAPDH, IL6, CAT, SOD1
